Paper: PMC11467964
Source: Rummagene, which extracts columns of genes from supplementary tables. Genes are given as human symbols even where the study used another organism, and not in the table's order.

Column: IID3-12-e70037-s002.XLSX-Table_S2-Table_S2_Recognized_basement_membrane_related_genes
Genes (47): NTN1 ACAN LOXL1 VCAN PHF13 LAMA5 EGFLAM BGN LOXL2 PTN PXDN EVA1C SPARC THBS2 ROBO3 FBLN1 TIMP3 ISLR MMP2 SDC1 FBN2 TIMP1 NID1 COL4A1 P3H1 MMP1 ITGA7 AGRN COL6A1 COL4A3 COL5A1 TIMP2 TINAGL1 GPC6 COL14A1 DCN COL4A2 MMP14 ITGAV COL6A3 COL8A2 POSTN ADAMTS14 TNC UNC5B COL6A2 FN1

Column: IID3-12-e70037-s002.XLSX-Table_S3-Table_S3_The_primer_sequences_for_qRT-PCR
Genes (8): HMGA1 PSAT1 KCND3 GREM2 PRF1 C1S ZNF385A SOX11

Column: IID3-12-e70037-s002.XLSX-Table_S4-Table_S4_The_prognostic_values_of_BMRGs_in_STS_patients
Genes (46): FBLN1 MMP14 MMP1 COL6A1 ADAMTS14 ISLR COL14A1 COL4A2 AGRN EGFLAM ROBO3 TIMP3 LOXL2 GPC6 SDC1 ACAN TNC TINAGL1 TIMP1 FN1 PXDN NTN1 COL8A2 MMP2 BGN PHF13 UNC5B LAMA5 PTN COL6A2 SPARC EVA1C LOXL1 VCAN COL4A1 COL5A1 ITGA7 COL6A3 TIMP2 DCN NID1 FBN2 COL4A3 POSTN ITGAV THBS2

Column: IID3-12-e70037-s002.XLSX-Table_S5-Table_S5_Spearman_correlation_analysis_of_basement_membrane_related_genes
Genes (39): GPC6 POSTN COL8A2 ACAN TIMP3 PTN MMP2 NTN1 LAMA5 FBN2 TIMP2 AGRN COL6A2 SPARC MMP14 ITGAV MMP1 NID1 BGN EVA1C VCAN ITGA7 ADAMTS14 PHF13 LOXL1 PXDN COL4A2 TINAGL1 FN1 COL5A1 TNC COL6A1 COL6A3 FBLN1 COL4A1 DCN LOXL2 THBS2 COL14A1

Column: IID3-12-e70037-s002.XLSX-Table_S5-Unnamed_1
Genes (42): LOXL1 FN1 PTN LAMA5 COL4A1 GPC6 MMP1 BGN VCAN ITGA7 COL8A2 SDC1 ISLR PXDN TNC LOXL2 FBLN1 TIMP2 ITGAV TIMP1 MMP2 PHF13 EGFLAM ADAMTS14 POSTN UNC5B FBN2 TINAGL1 COL6A1 COL14A1 COL5A1 DCN NID1 TIMP3 NTN1 COL4A2 COL6A3 SPARC THBS2 MMP14 COL6A2 EVA1C

Column: IID3-12-e70037-s002.XLSX-Table_S9-Table_S9_Prognostic_analysis_of_BMRGs_using_a_univariate_Cox_regression_model
Genes (71): CD2 CBX7 IL33 SMOC2 MANSC1 SRM SEMA7A MFAP2 ARHGEF37 MMP13 IL18 FAM117A PYCR1 SALL4 FAXDC2 IGF2BP2 HMGA2 CSF2RB ADORA2B RAI2 PRF1 GREM2 ATP6V0E2 POPDC2 MRGPRF APCDD1L TACR2 ELK3 ENTPD1 CLU HMGA1 SELL PSAT1 RASL12 MDFI PLAG1 BTC TNS1 HSPB8 C1S SOD3 HSPB1 FMOD WNT5B TSPYL2 HAS2 LIMS2 MUC1 CCDC8 MYL9 SOX11 ZNF385A LRRC17 SH3BGR HPGD FAM171A1 RASGRP2 BHMT2 LHX8 NMUR1 CPXM2 CSRP1 PRELP ZDHHC9 AOC3 CA9 NACC2 ITGA7 KCND3 SEMA3A EVA1C
